Paper: PMC4224136
Source: Rummagene, which extracts columns of genes from supplementary tables. Genes are given as human symbols even where the study used another organism, and not in the table's order.

Column: jiu355.nxml--M2_Gene_Signature
Caption: of the profound morphological differences between M-Macs and MP-Macs, we prolonged coculture time to **2**  The 7 Most Up-Regulated Platelet-Specific Genes in MP-MacsPPBPPF4F13A1GNG11STX1AHES2NRGN
Genes (9): ARG1 CCL20 CD163 CLEC4A CXCL1 CXCL2 CXCL3 F13A1 FN1

Column: jiu355.nxml--Gene_Symbol
Caption: of the profound morphological differences between M-Macs and MP-Macs, we prolonged coculture time to **2**  The 7 Most Up-Regulated Platelet-Specific Genes in MP-MacsPPBPPF4F13A1GNG11STX1AHES2NRGN
Genes (7): F13A1 GNG11 HES2 NRGN PF4 PPBP STX1A
